Paper: PMC8927676
Gene lists read by software from the paper's tables and supplementary files (Rummagene). Names were converted to human gene symbols, whatever the organism studied; row order is not kept.

Column: DataSheet_1.docx-1-Gene_names
Caption: control. Each experiment was performed in triplicate. The primer sets used are listed in **Supplementary Table S1**  Click here for additional data file
Genes (288): ABAT ABCD3 ABHD14B ACAA2 ACADM ACADS ACADVL ACAT1 ACO2 ACSL1 ACSL5 ACTA1 ACTG1 ACTN1 ADH1A ADH1C ADH4 AGL AGXT AIFM1 AIMP2 AK3 AKR1D1 AKR7A3 ALDH1A1 ALDH1A3 ALDH1B1 ALDH2 ALDH4A1 ALDH5A1 ALDH6A1 ALDH7A1 ANXA4 AOX1 APCS APMAP APOA1 APOH ARCN1 ARF4 ARHGDIA ARPC4 ATP2A1 ATP5MF ATP5MK ATP5PB ATP5PO BCAP31 BDH1 BHMT BLVRB C3 CAND1 CANX CBR3 CCT2 CCT3 CD81 CDC42 CFL1 CHCHD3 CLIC1 CNDP2 COL1A1 COL1A2 COL6A1 COL6A2 COL6A3 COPA CPS1 CS CSE1L CSRP1 CTSA CYB5A CYB5R3 CYP2C8 CYP2C9 CYP2E1 CYP4F3 DAD1 DARS1 DBN1 DDB1 DDOST DECR1 DHX9 ECH1 ECHS1 EEF1D EHHADH EIF3A EIF3B EIF3G EIF3L EPHX1 ETFB FASN FBP1 FGA FGB FGG FH FLNA FLOT2 FMO3 FN1 FTH1 GART GATM GLB1 GLUD1 GLYATL1 GRIA2 GRID2 GRN GSTK1 H1-0 H3-3A H6PD HADHA HADHB HARS1 HBD HIBADH HLA-A HLA-DRA HMGCL HMGCS2 HNRNPA2B1 HNRNPC HNRNPD HNRNPF HNRNPM HNRNPU HP HSD11B1 HSD17B10 HSD17B12 HSD17B4 HSD17B6 HSDL2 HSPE1 IARS1 IDH1 IDH2 IGLL1 ILF2 IMMT IPO7 IQGAP1 KRT18 LAP3 LETM1 LGALS4 LMAN2 LMNB1 LONP1 MGST1 MGST2 MOGS MT-CO2 MYH9 MYO5B NACA NASP NCBP2AS2 NDUFS8 NEFL NNT NPEPPS NPM3 ORM1 OSMR OSTC OTC PA2G4 PAICS PC PCBP2 PCCA PCK2 PCYOX1 PDIA3 PDIA4 PDIA6 PGAM2 PGRMC1 PRDX3 PRDX4 PRKDC PSAT1 PSMA1 PSMA5 PSMB2 PSMC5 PSMC6 PSMD2 PSMD3 PSMD5 PTPN1 RAB7A RAP1GAP RARS1 RDH16 RHOB RPL10A RPL12 RPL13 RPL14 RPL15 RPL18A RPL23 RPL27 RPL29 RPL35 RPL4 RPL7 RPLP1 RPN1 RPN2 RPS10 RPS11 RPS13 RPS18 RPS19 RPS2 RPS25 RPS3A RPS7 RPSA RRBP1 RTN4 RUVBL1 RUVBL2 SAMM50 SCAMP3 SCCPDH SDHA SDHB SEC61B SERPINA1 SERPINA3 SERPING1 SF3B1 SFN SFXN1 SHMT1 SLC25A11 SLC25A13 SLC25A3 SLC26A2 SLC27A5 SND1 SORD SPCS2 SPTAN1 SQOR SRP14 SRSF3 SSR1 STOM STOML2 SUCLG2 SURF4 TAF4B TF TGM2 TK1 TMED4 TMED9 TMEM132B TMT1A TRIP11 TST TUBA4A TUBB3 TUFM TXNDC5 UGDH UGP2 UGT2B15 UGT2B7 UQCRC1 UQCRC2 UTS2 WDR1 YWHAB
